Paper: PMC9586891
Gene lists read by software from the paper's tables and supplementary files (Rummagene). Names were converted to human gene symbols, whatever the organism studied; row order is not kept.

Column: mmc1.docx-4-C1
Caption: Questionnaire
Genes (6): C2 C4A C6 C7 C5 C3
